Paper: PMC10327220 (part 9 of 11)
Gene lists read by software from the paper's tables and supplementary files (Rummagene). Names were converted to human gene symbols, whatever the organism studied; row order is not kept.

Column: media-2.xlsx-Table_S35-Luminal-B
Caption: in each subtype. Complete lists of genes and their frequencies are provided in the **Supplementary Table S1**
Genes (194): OPRD1, BIRC5, RUNX2, FN1, FANCA, BRCA1, ASCL1, TTK, PRAME, NDC80, MX1, CXCL9, ECT2, GNG13, CCL11, CDC7, EP300, CDT1, TOP2A, PIK3R2, BMPR1B, MELK, RAD51, GNA15, LEF1, KPNA2, CDC45, CTTN, KIF23, HLA-A, HAPLN1, PRKCG, LIG1, COL10A1, GRB2, ISG15, AURKB, MAD2L1, TBX20, KIF15, UBE2C, FGFR4, IRF9, CCL7, RET, CDK5R1, ENTPD8, PKLR, CCR8, FOXA1, CENPE, EXO1, PYY, MAGEA12, KISS1R, KIF20A, DLGAP5, GATA2, MCHR1, PRC1, MAPK3, MAGEB6, CHEK1, PTK2, MMP9, KIF18A, GATA4, SUZ12, COL1A1, NEK2, PBK, CDCA2, ERCC6L, TRIP13, CCNB2, NCAPG, PTPN1, CENPU, KIF4A, COL2A1, CXCL11, HDAC1, PACSIN1, OIP5, MYBL2, CDCA3, CDC6, CTBP2, VCAN, GNAS, CDC25C, SKA1, RRM2, PTTG1, KISS1, ANLN, INSM1, IRF7, PMCH, CXCR5, PLCB3, CCR5, NCAPH, CCND1, MKI67, GATA5, PLG, MCHR2, BGN, SP1, IFNB1, RAD21, GNAI2, CEP55, PLAUR, SSTR5, CKAP5, DTL, HTR1E, APLP1, MCM4, KIF14, YWHAZ, CXCL10, E2F7, CCNB1, LHX2, MCM10, TUBB3, BLM, TRH, UBE2T, HJURP, NMU, PRKACA, CDKN2A, MCM2, WT1, NUF2, TYK2, TK1, GATA3, CDK1, CLSPN, GNGT1, COL1A2, MAPK1, GNG3, NUSAP1, BRCA2, KIF2C, SPI1, F2, CDCA5, LMNB1, COL11A1, AURKA, DPPA2, PARD6B, CCNA2, BUB1, SHCBP1, STAT1, TPX2, E2F8, MAGEA1, CREBBP, CDC25A, TIMELESS, HMMR, CTCF, KNG1, KIF11, CCNE2, SKA3, CDC20, EZH2, YWHAH, NKX2-2, GRM4, NPW, RACGAP1, PITX1, GNB1, CCR3, DVL3, APOA1, CDK5, CDCA8, REST, MMP13, CALM1, TRIM37, E2F1

Column: media-2.xlsx-Table_S36-Basal
Caption: in each subtype. Complete lists of genes and their frequencies are provided in the **Supplementary Table S1**
Genes (193): MYOZ2, APOC3, UGT2B7, NTSR2, FOS, ELANE, LIPE, FGG, PENK, IGFBP1, ADH1B, TTR, PTH, CYP4A11, MYL1, CYP3A4, ADRB3, GLP2R, CGA, NRAP, PROKR1, ADH4, FABP4, CHRM2, UGT2A3, NPY2R, PRL, CTCF, ADIPOQ, KLK3, MYBPC1, GRPR, JUN, FCN2, NPY5R, OXT, NEK10, IL6, ABCB11, WIF1, GSTM5, ADHFE1, NR1H4, FOXA2, CYP7A1, CYP2A6, LHCGR, KLK2, MYOC, CSN2, PROK1, MYPN, TRHR, DRD2, LRP2, TFF1, SCTR, EDN3, PLA2G2A, WNT1, IAPP, MYOG, SCGB1A1, GHSR, CXCR1, TACR1, AR, CYP2B6, SEMG1, FGF2, UGT2B4, PLA2G1B, UGT1A7, HSD3B1, MYLK, OXTR, NPY, FSHR, ALDH1A1, TNNT3, CALCR, CYP2C19, CYP2A13, CYP3A43, AGTR2, PLIN1, PLCZ1, SST, CYP1A1, LIPF, IGF1, UGT2B17, LEP, PPP1R3A, PLG, SERPINA5, NR0B2, UGT1A9, MAPK10, CSNK2B, PRMT5, FOXA1, NEB, TTN, MYL2, GHRH, PPBP, IL2, KHDRBS2, CALM1, ITGA7, NOS1, GRP, HMGCS2, GSTA3, CRP, MAOA, NPFFR2, ALOX15B, TACR3, MYF5, ALB, TCAP, MC4R, MYL11, CSN3, PTHLH, CYP26A1, CYP2C18, MYLK2, F2, PROK2, FABP1, HSD3B2, MYH2, ADH1A, MGST1, AVP, GCG, TRH, NTS, ALDH1A2, ADH7, MYF6, CSRP3, CALCA, FGA, CAMK2A, UGT1A10, LBX1, CSN1S1, NMUR1, KCNA4, TAC3, CAMK2B, RXRG, ADRB2, KNG1, MYL3, CYP2C9, TRIM63, OPN4, TAC1, PPARG, CCK, UGT2B15, AGTR1, DES, UGT2B28, CKM, GALR1, GAST, APOB, CAV3, RBP4, NMUR2, SSTR1, HNF4A, PDK4, ACTN2, CYP1A2, HNF1A, PLA2G3, ZBTB16, LPL, PRKCG, FN1, CARTPT, FGB, CRH, MYH7, MYOD1, ADCY8

Column: media-2.xlsx-Table_S36-Her2
Caption: in each subtype. Complete lists of genes and their frequencies are provided in the **Supplementary Table S1**
Genes (192): ACTA1, MYH2, APOB, TSHB, PTH, MYL11, HTR4, PPBP, MYPN, TAC1, FOS, TNNT3, ADH1B, MYF5, NTSR2, NTS, GRK5, FOXA2, NPY, NMUR2, TRIM63, UGT1A7, NEK10, IGFBP1, MLN, HCRT, CALCA, VIM, NR0B2, MYOC, CCL21, QRFPR, NMUR1, TCAP, KLK3, CHRM2, ADRA1D, WNT1, DRD2, HSD3B1, PPP1R3A, ADH1A, ADCY8, PROK1, ITGA7, JUN, GALR1, CARTPT, GHRH, ADIPOQ, CYP1A2, PPARG, CYP4A11, LPL, PLA2G3, MLNR, TRH, LIPE, KCNC2, CSN3, PRL, LHCGR, CHGA, ACTN2, SMPX, MYLK3, IAPP, PLCZ1, FGB, NPY5R, IL2, PDGFRA, PLG, ADH7, SCTR, KNG1, CALM3, ADH4, CAV3, NEB, OXTR, CXCR2, CYP1A1, NPY1R, NPY2R, IGF1, KCNA4, EDN3, SERPINA5, AVP, NRAP, FGF23, CSRP3, IL6, GCG, ABCB11, AGTR1, PTHLH, MYOG, OXT, AGTR2, MYL1, HTR2C, TNNT1, MYF6, WIF1, LEP, APOA1, CSN1S1, UGT2B4, UTS2B, PROKR1, MYL2, OPN4, CYP3A4, GAST, TNNI2, EP300, OTC, CYP7A1, PROK2, GSTA3, ADCYAP1R1, MYBPC2, CRH, LRP2, NOS1, UGT2B7, ACTN1, CKM, CSNK2B, MYOD1, UGT2B28, MYBPC1, RXRG, SCGB1A1, TACR1, FGF2, ADRB3, CAMK2B, CGA, FN1, FABP4, FGA, CCK, NPB, CALM1, FGFR2, CRP, UGT2B15, CAMK2A, DES, HNF1A, CSN2, APOC3, NR1I2, ROCK2, CPE, TAC3, EDNRA, TRHR, UGT2B17, ELANE, MYLK2, UTS2R, NTRK3, MYLK, GLP2R, POMC, TTR, CYP2B6, ALB, TTN, MC4R, SST, CYP2A6, ADORA1, HBB, ANKRD1, SSTR4, MCHR2, LBX1, SSTR1, CCKBR, MYH7, CYP3A43, FGG, PENK, ALDH3A1, TACR3, GHSR, HNF4A

Column: media-2.xlsx-Table_S36-Luminal-A
Caption: in each subtype. Complete lists of genes and their frequencies are provided in the **Supplementary Table S1**
Genes (191): AVPR1B, TNNI1, PPP1R3A, CSN1S1, KCNA4, GSTA5, DES, CAMK2A, PROKR1, CGA, FGA, SCTR, UGT2A3, UGT2B28, QRFPR, CYP2C18, CCL21, POMC, ACTN1, OPRK1, GCG, PRKAG3, NMUR2, NTSR2, CXCR1, MYH7, PRKACG, PROK2, TNNT3, CALM1, WIF1, MYBPC1, NPY2R, MYLK3, SMPX, NR0B2, ACTA1, NTS, GHSR, ADRB3, NTSR1, RXFP4, UGT2B7, PAX3, GHRH, GALR1, CHRM2, UGT2B17, RXFP2, HTR2C, TNNT1, EP300, IGF1, PDGFRA, FGB, KNG1, NMUR1, CYP2C9, PPARG, MYF5, RBP4, ALDH3A1, MYF6, FOS, PMCH, CSN3, MYOG, NR1H4, GLP2R, ITGA7, MYOD1, LBX1, CSN2, CXCL5, CALCA, CYP3A4, APOB, CCKBR, HNF4A, GAST, CXCR5, HSD3B1, MYLK2, TTR, APOC3, CSNK2B, FOXA2, CYP2B6, MYL3, UGT2B4, VIM, GSTA3, MYBPC2, ADH1B, LHCGR, CYP1A1, ADH7, CYP2C19, NOS1, TTN, PRL, FGF2, MYL2, AGTR2, MYBPC3, MYLK, CAV3, CSRP3, WNT1, NPY, CYP3A43, PLG, PROK1, PPBP, AMPD1, IAPP, SULT1E1, AKT1, TRIM63, TCAP, EDN3, PTH, PSMD4, PLCZ1, ADIPOQ, MAOA, TAC1, MLN, FABP1, NPY5R, NRAP, CKM, FABP4, PDYN, HCRT, CRH, TACR3, CSF2, CXCR2, KLK3, SST, NPB, MYOC, NEB, ADH1A, MEP1A, ANKRD1, TAC3, HSD3B2, IL2, ADH4, ABCB11, ALB, CSNK2A1, IGFBP1, AVP, GRIA4, UGT1A7, PRKCG, LIPE, PRKCA, MAPK14, F2, MC4R, MYL11, IL6, OXTR, UGT1A10, HTR4, LPL, FGG, JUN, LEP, RXRG, MYPN, MYL1, SCGB1A1, CCK, PENK, CARTPT, GRK5, NTRK3, MGST1, ACTN2, CYP7A1, CYP1A2, PRKX, MEF2C, PTGS2, ADCY8, MYH2

Column: media-2.xlsx-Table_S36-Luminal-B
Caption: in each subtype. Complete lists of genes and their frequencies are provided in the **Supplementary Table S1**
Genes (192): NPY5R, PPARG, AMPD1, CYP2C9, FGG, MYH2, CKM, UTS2R, NPY, MYOC, UGT2B7, HCRT, OXT, PLG, ADH1B, PTHLH, PON1, EDNRB, OXTR, CSRP3, ADH1A, AGTR1, FCN2, BLK, CYP1A1, SST, ALDH3A1, IL2, LPL, IGF1, ACTA1, DES, CAV3, LEP, FN1, TACR3, MYOG, NOS1, NRAP, APOB, OPRK1, MYOD1, GRK5, PPBP, PLCZ1, MYLK2, GSTA3, TTN, MYL3, PRL, NTRK3, MYL2, TACR1, ADCY8, IL6, HSD3B1, CALCA, NMUR2, MYLK3, PDGFRA, TRHR, GLP2R, TRIM63, CCKBR, KLK3, FOS, CXCL5, TCAP, CCL21, GRIN2B, RXFP2, EDN3, LIPF, FABP4, MYBPC2, AVP, UGT2B17, DRD2, POMC, GAST, CCK, QRFPR, UGT1A7, GRIA4, CSN1S1, MYH7, EGFR, UGT2B28, MYOZ2, SCTR, PENK, ITGA7, MC4R, CYP3A4, ACTN1, PTGS2, NPB, ALB, CCR6, ADH7, FGB, CSN3, PRKCA, MYLK, GCG, PRKAG3, LHCGR, ANKRD1, MYBPC1, CSNK2B, CHRM2, HSD3B2, SULT1E1, HNF4A, PROKR1, BBOX1, NMUR1, TNNT3, ANXA1, CYP2C18, NTS, ADRB3, KHDRBS2, FOXA2, CYP2C19, SCGB1A1, HTR4, PROK1, GHRH, UGT2B4, WNT3A, CALM1, CYP3A43, WNT1, GALR1, CXCR1, CMA1, PTH, LIPE, MYPN, TPM1, MYL11, NR0B2, CSN2, TTR, ADCY2, IGFBP1, MYF5, ACTN2, ADH4, WIF1, CXCR5, NPFFR2, IAPP, TMOD1, CARTPT, MYF6, PROK2, FGA, MLN, MYL1, SHH, TAC1, PPP1R3A, ABCB11, NPY2R, JUN, GHSR, MGST1, NTSR2, KNG1, FGF2, PRKCG, LBX1, CXCR2, EDN1, AGTR2, NEB, TAC3, SMPX, CRH, KCNA4, VIM, CYP1A2, ADRB1, PLA2G3, CYP7A1, CRP, CAMK2A, NTSR1, ACE2, ADIPOQ

Column: media-2.xlsx-Table_S37-Basal
Caption: in each subtype. Complete lists of genes and their frequencies are provided in the **Supplementary Table S1**
Genes (168): HELT, FOXG1, CACNG5, PRDM13, PRSS33, PROKR2, PLPP4, TPX2, ESX1, TLX1, FGF21, ORM1, PRAME, IGSF23, H2BC17, SPANXN3, CDCA2, TEX55, NKX2-5, COX7B2, IVL, PSAPL1, IFNL1, KIF14, CSAG1, IFNA4, SBSN, TMEM151A, GABBR2, SLC1A6, COL10A1, AMTN, UBE2C, LHX3, EN1, DPYSL5, GNGT1, XAGE2, OTX2, MELK, TRIM15, C1orf94, TLX3, LCE2A, TEX15, ULBP1, SERPINB7, C7orf33, LIN28B, INA, H3C11, PDX1, ALPG, MAGEA4, PRAC1, MMP13, ARL14, KRT34, KCNK9, IQGAP3, NKX2-3, KIF1A, HTR1D, ALX3, DLX5, ACAN, KRTAP19-1, TRPM8, CNIH2, ANLN, STRA8, FADS6, CXCL11, SACK1D, HOXB13, TRIML2, ACOD1, SLURP1, IFNA10, CST1, COL9A1, IBSP, POU4F1, MAGEB1, C11orf86, GABRA5, GBX2, ATOH1, H4C13, RLBP1, H3C12, CASP14, AURKB, CT83, VRTN, LHX2, TMEM270, MAGEA12, ACTL8, CDKN2A, SIX3, PGLYRP4, ACP7, GABRQ, HORMAD1, MSLN, NUF2, KIF18B, PGLYRP3, NCAN, H2AC12, FTHL17, SPDYC, KIF4A, GABRA3, TCHHL1, PSORS1C2, APOBEC3B, IGFL3, LHFPL5, CHAT, DLX6, TUBB3, SLC15A1, COL11A1, CFAP47, CDC20, NMU, IL36RN, NEK2, HAO1, H2BC14, SOX11, CCKBR, CA9, HOXC12, UNC93A, IGF2BP3, FSD1, FDCSP, CEP55, CCL7, HAPLN1, PCSK1N, FABP6, DMRTA2, CLDN6, VAX1, SERPINB4, KRT38, SPIB, CXCL10, IFNB1, TRIM43, OTX1, MYBL2, ORM2, EPYC, S100P, IL21, RAX, KRT75, KCNJ4, A2ML1, PDCL2, MOG, NKX2-2, C4orf51

Column: media-2.xlsx-Table_S37-Her2
Caption: in each subtype. Complete lists of genes and their frequencies are provided in the **Supplementary Table S1**
Genes (163): NMU, KRT3, F13B, EPYC, HOXD12, BRINP3, NEK2, H2BC14, SLC24A2, CAMP, RIIAD1, GABRQ, MMP13, PLPP4, B4GALNT2, HOXC12, ARL14, RTBDN, H3C10, GH2, ONECUT2, MAGEA1, MAGEA4, CLEC3A, CACNG5, PLAC1, KRT2, WT1, H4C7, APOBEC1, SPANXN3, H2AC16, GNGT1, H2BC1, TLX3, SOX11, CALML5, SOHLH1, IFNB1, CXCL11, ADGRF4, BPIFA2, PRAC1, DQX1, CASP14, CLDN25, HOXC11, IVL, GRM4, MAGEC1, CCR8, KIF4A, CEACAM5, LRTM2, PGK2, MNX1, CA9, H3C11, CNGA2, IBSP, FAM9A, PRAME, CCL7, ISL2, H2BC17, TEX19, GAL3ST2, IL21, CEACAM6, KRT75, TAS2R38, NKX2-2, ANKRD34B, H3C12, FABP6, SLC5A8, CNIH2, TUBB3, SLC30A8, HMX2, DCAF4L2, KREMEN2, CXCL9, IGFL3, GABRA3, ACOD1, PDCL2, MT4, CRYBA2, HOXB13, NXPH1, ERBB2, CDC6, SYT13, H1-6, SYNGR4, MAGEC2, ANLN, EPO, ASIC5, SOX2, GATA5, WFDC6, S100A9, NEU4, LIN28A, EFNA2, CCL11, MAGEA12, DMRTC2, SP8, H2BC6, KRTAP5-2, TAS1R2, CNTNAP2, CST4, PVALB, PNMT, LHX2, COL10A1, TLX1, FTHL17, S100P, CEACAM7, COX7B2, PADI3, LHFPL5, DKK1, CCDC60, H4C13, TBX10, GBX2, PAX7, S100A8, KIF1A, SLC12A1, ORM2, CSAG1, CST1, BPIFB6, C2CD4A, SLURP1, DEFB126, LRRC15, COMP, CRISP3, KRT20, OTOR, GNG13, RAD21L1, H2AC17, TCHHL1, MAB21L4, COL11A1, CACNA1B, AQP12B, SSX1, ORM1, SPDYC, CHRNA4, ACTL8, UPK1A, LBP

Column: media-2.xlsx-Table_S37-Luminal-A
Caption: in each subtype. Complete lists of genes and their frequencies are provided in the **Supplementary Table S1**
Genes (165): SLC24A2, RFPL1, CAMP, NTNG1, CDC20B, KLHL1, H3C10, TRPA1, CST9L, GAD1, CLPSL1, HTR1D, LCN1, NELL2, CILP2, INSYN2A, SYT5, TMEM270, CSAG1, ADAMTS20, H2BC17, GNG13, CST4, NELL1, COL10A1, HOXB13, HAPLN1, GNGT1, CGA, LHFPL5, IGFALS, CLEC5A, CST1, H2AC7, CEACAM6, CCL11, CDH7, CBLN2, SBK2, MMP10, KIF26B, KCNH1, KLK4, PRAME, TCL1B, TMEM82, BPIFB6, PFN3, COMP, EIF4E1B, GPR139, H2AC17, HAGHL, EPYC, NXPH1, BPIFB1, BMPR1B, IBSP, EMX1, HMX2, WT1, FGF5, BNIP5, CIB3, SLC30A8, KISS1R, CIMIP1, GBX2, APOBEC4, MMP13, LRTM2, H3C11, CST2, KCNH6, H2BC6, MAGEC2, NKX2-2, LAMP5, SPINK4, LHX2, H1-6, CEACAM5, MATN3, GATA4, TMEM145, IGFL3, H2AP, TUBA3C, CAPSL, MS4A15, H3C12, CST5, PLPP4, KREMEN2, MS4A8, GJB2, PRLH, MYT1, HTR1A, GAL3ST2, CLDN25, F7, SLC5A8, FOXJ1, PGK2, RTBDN, POTEC, CNTNAP2, CHRNA6, PVALB, SPDYC, KRTAP5-2, KRT37, TMEM215, SCT, KNCN, EPHA8, S100P, SYT1, DQX1, H3C4, FAM25A, NEK2, GRM4, SPPL2C, ARMC3, HOXC11, CYP21A2, SPANXN3, DMP1, MAGEA1, INSM1, ACTL8, H4C13, PLPPR5, NKAIN1, GATA5, IL20, SLC6A4, DYDC1, VSTM2A, CPB1, LRRC15, SPAG6, PLAC1, ASIC5, KCNJ3, HCN2, H4C4, H2BC14, ASCL1, CLEC3A, IFNB1, SLC24A5, COL11A1, DLX2, RIMS4, MISP, R3HDML, PITX1, CNGA2, HTR1E, SYT13, HOXC12, FSCB

Column: media-2.xlsx-Table_S37-Luminal-B
Caption: in each subtype. Complete lists of genes and their frequencies are provided in the **Supplementary Table S1**
Genes (157): MAGEA1, SYT13, SOX2, PDCL2, KIF4A, NSG2, CIB3, SPINK4, KCNJ3, CDC20B, INSM1, COX7B2, LHFPL5, DQX1, CST1, SLC30A8, FOXJ1, MS4A15, GPR26, HOXB13, GATA4, LCN1, TAS2R38, CRISP1, CAPSL, SBK2, CGA, LIN28A, PRAME, PLPP4, BPIFA2, COMP, BMPR1B, ACOD1, CEACAM6, TEX19, OTOR, DMBX1, RIMS4, ASIC5, KCNH6, SLC24A2, H2BC17, FAM25A, SYT5, S100P, CCNP, ADAMTS20, COL10A1, MAGEB18, MAGEA12, POTEC, TLX1, H2AC17, LRRC15, KISS1R, TCL1B, GNGT1, CELF3, SPANXN3, H2AP, IFNL1, TRPA1, NEK2, NKX2-2, H3C11, SYNGR3, CLEC3A, MYBL2, CCL7, MYT1, PGK2, NKAIN1, PRLH, LRFN2, SPDYC, NELL1, FABP6, CHRNA9, PVALB, HMX2, IL20, GBX2, ATP1A3, GABRA3, EPO, CCR8, GATA5, IFNB1, GPR139, TUBA3C, CASP14, TMEM145, KIF14, CBLN2, GAL3ST2, APOBEC4, NUF2, EIF4E1B, GRM4, H1-6, PRAC1, DEFB126, KREMEN2, H3C10, EMX1, HOXC12, KRTAP5-2, CLDN25, CCL11, WT1, H2BC14, ONECUT2, LRTM2, TMEM270, CDH7, CCDC185, CSAG1, CHRNA6, IBSP, HCN2, CNTNAP2, H3C12, ACTL8, RDM1, NELL2, CALHM1, COL11A1, PITX1, MS4A5, CST5, CIMIP1, GNG13, KIF18B, CST4, RTBDN, HTR1E, KCNH1, NPW, CEACAM5, EPYC, ADAM18, MMP13, LHX2, TMEM82, HAPLN1, CNGA2, PLAC1, CST2, ASCL1, CAMP, CSMD3, MAGEC2, RDH16, DYDC1, KRT37, IGFL3

Column: media-2.xlsx-Table_S38-Basal
Caption: in each subtype. Complete lists of genes and their frequencies are provided in the **Supplementary Table S1**
Genes (174): C11orf87, MYL1, CLDN19, SMR3B, DEFB132, SPRR1A, PROKR1, CCL16, UGT2B11, TRDN, MUSTN1, AADACL2, AKAIN1, ABCB11, MYH2, HS3ST4, KLHL40, SPOCK3, BMP3, ABCC12, HEPACAM, CHRND, C14orf39, SERPINA11, SERTM1, CRISP3, PROK1, DCD, GLYAT, SPRR1B, ABRA, ARHGAP36, VGLL2, LRRC38, NEUROG2, GABRA2, TMEM252, ASB15, CACNG6, CMTM5, CSF3, DHRS7C, NPY2R, HMGCS2, C14orf180, PIP, LRRC31, CA4, MYH7, SST, BPIFB2, CST9, NMRK2, CIDEA, TECRL, SCGN, LCN6, MYPN, ASB5, TPSD1, FBXO40, SCGB1A1, PNLIPRP3, MYOD1, SULT1C3, NXPH1, TAC1, PLCZ1, SLC22A12, ADH4, KRT222, SMCO1, SPMIP5, GRM7, XAGE3, OPRPN, SFTPA1, ADAMTS19, SERPINA6, TRARG1, CARTPT, SSTR1, XIRP2, FGB, DPP10, KLK2, SRARP, CSN2, TFF1, COX6A2, FGG, CHGA, PLPPR1, CACNG1, ITLN1, CSN1S1, SPINK8, HPR, LHCGR, PPBP, CAV3, URAD, MYOG, ADH1B, MS4A6E, PMP2, LDLRAD1, LGI1, ACSM2A, TRIM63, TCEAL5, CACNG2, CSN3, FRMD1, NT5C1A, DUSP29, LMOD2, SCGB2A2, ARPP21, UGT2B28, ADH1A, ADIPOQ, NRAP, SLC26A3, ANGPTL7, MYF6, HSD3B1, DLK1, ASB10, ANGPTL5, LALBA, AADAC, IGFBP1, ATP1B4, KCNC2, HSPB3, FCN2, CTXN3, MYL7, SLC7A3, RNF186, LACRT, CMA1, VSTM2A, CACNA1S, PPP1R3A, ADH7, ANKRD30A, GP2, CSRP3, UGT2B15, MYOC, BEST3, C6, CYP1A1, CLEC3A, LRRC3B, HJV, NTS, CPA1, ASB11, KLK3, MYOZ2, CHRNA2, MYL2, MCCD1, PPDPFL, MRAP, PSG4, ELANE, C10orf71, LEP, GLRA3, IDI2

Column: media-2.xlsx-Table_S38-Her2
Caption: in each subtype. Complete lists of genes and their frequencies are provided in the **Supplementary Table S1**
Genes (175): CDH19, ADAMTS19, KCNC2, CA4, SERPINA11, MRAP, ADH1B, CMTM5, SMYD1, LGI1, KLK11, CCL16, CIMIP6, GPR12, LMX1A, MYH2, CYP2A6, CXCL6, HPR, DSG1, CHCT1, WIF1, CACNA1S, ADH1A, KLK8, C10orf71, CACNG6, SLCO1A2, SCGB3A2, CARTPT, CSF3, RNF186, CA6, GLYAT, ANGPTL5, HSPB3, MYOC, LCN6, CCL24, ASB15, NPY2R, EDN3, ABRA, SERPINB13, ADH7, LRRC38, ABCB11, SMCO1, MYH7, PPP1R3A, LEP, ABCA13, AADAC, LACRT, PMP2, SPHKAP, SAA4, DCD, CPA1, VGLL2, MPPED1, CTXN3, MYL2, HEPACAM, NTS, CSN3, TRARG1, GDA, TRDN, ARPP21, CHRND, KCNA7, HJV, KLHL40, ATP1B4, PROK1, ITPRID1, NMRK2, IGFBP1, CSN1S1, MS4A6E, SPOCK3, CSN2, FGFBP1, KBTBD12, NEUROG2, NRAP, TNMD, KLK13, GRM7, POU3F3, SULT1C3, DPP10, SLC22A12, MYL7, C4BPA, C14orf180, SLC7A3, PPBP, IP6K3, CLDN19, MYOG, FBXO40, ANTXRL, MYL1, LMOD2, FRMD1, CHGA, ASB5, CYP1A1, TAC1, KRT13, ANGPTL8, ANGPTL7, ELANE, PPP1R27, ARHGAP36, ASB11, LRRC3B, IDI2, OXGR1, KLK3, PPP4R4, PPDPFL, DUSP29, URAD, OPRPN, HS3ST4, COX6A2, SPMIP5, DLK1, PAK5, MYF6, ASB10, CLEC4G, MUSTN1, SERPINA6, TCEAL5, KRTDAP, TECRL, DAPL1, GYS2, TMEM252, SMPX, LALBA, KCNJ16, PNLIPRP3, SCGB1A1, SFTPA1, BMP3, MCCD1, XAGE3, CAV3, XIRP2, MRGPRX3, DHRS7C, AKAIN1, DEFB132, CIDEA, CST9, CLEC3A, PLCZ1, LHCGR, SMR3B, CSRP3, PSG4, VSTM2A, NPY5R, DCX, ADH4, RHOXF1, ACSM2A, AADACL2, SERTM1, MYOD1

Column: media-2.xlsx-Table_S38-Luminal-A
Caption: in each subtype. Complete lists of genes and their frequencies are provided in the **Supplementary Table S1**
Genes (163): FGB, LEP, CA6, FBXO40, COX6A2, YIPF7, URAD, IGFBP1, PNLIPRP3, CTXN3, CACNA1S, OOEP, KCNA7, MS4A6E, LACRT, PPP1R27, AKAIN1, WIF1, MYL2, OPRPN, LBX1, MCCD1, AADAC, SCEL, CSRP3, PPP1R3A, UGT2B7, MYL1, ASB11, NPY2R, PMP2, HJV, GLRA3, HSD3B1, PPDPFL, S100A12, ABRA, ITPRID1, MYOD1, SFTPA1, LY6D, ASB10, HS3ST4, SERTM1, SMR3B, ANTXRL, PLCZ1, FGG, KCNC2, LGI1, HSPB3, MUSTN1, NMRK2, MYPN, SLC36A2, ADH7, SLC22A12, C11orf87, TSPAN19, TRDN, ATP1B4, CXCL6, CHRND, CACNG2, LRRC3B, C1QL2, FABP7, NEUROG2, FGF8, BMP3, DHRS7C, OLAH, MYOG, MYL7, C14orf180, GLYAT, CSN3, C10orf71, PAQR9, CA4, MYH7, CLEC3A, DLK1, NRAP, LALBA, HPR, UPK1B, VSTM2A, PPBP, EDN3, MOG, CAV3, SPRR1B, CPA1, CSF3, SCGB1A1, SAA4, CCL24, VGLL2, MYF6, RNF186, AADACL2, ITLN1, SMYD1, CSN2, OSTN, SST, LRRC38, ABCB11, PROK1, LMOD2, SERPINB13, DCD, ASB5, UGT2B28, RGR, ADH4, MYOC, ARHGAP36, ACSM2A, PSG4, LHCGR, KRT4, XIRP2, IDI2, KRT13, KLK3, PROKR1, SULT1C3, GYS2, XAGE3, SMCO1, UGT2B11, KLHL40, PROK2, MYH2, CHRNA2, PGPEP1L, SCGB3A2, DPP10, ASB15, SLCO1A2, NTS, CSN1S1, CALCA, DUSP29, CACNG6, HEPACAM, CARTPT, NT5C1A, TECRL, TBC1D26, GPR12, CHCT1, GDA, SPRR1A, FGFBP1, IL22RA2, CLEC4G, ARPP21, CYP1A1, SMPX, ADH1A

Column: media-2.xlsx-Table_S38-Luminal-B
Caption: in each subtype. Complete lists of genes and their frequencies are provided in the **Supplementary Table S1**
Genes (159): ASB5, SULT1C3, FDCSP, C10orf90, MUSTN1, GRIN2B, KRT13, PROK1, KLK13, MYPN, UGT2B28, ITPRID1, HPR, DPP10, ACSM2A, CMTM5, CHRND, DLK1, ARHGAP36, MYH7, PPP1R3A, SFTPA1, SCGB1A1, COX6A2, LHCGR, ADH1B, SCEL, FABP7, CCL24, ARPP21, SERPINB13, XAGE3, PNLIPRP3, MUC15, IGFBP1, HS3ST4, TRDN, KLK11, CTXN3, GYS2, CLEC4G, FGG, LRRC3B, CSN2, SPRR1A, CSN3, RNF186, HJV, DACT2, CA4, PPBP, CAV3, PLPPR1, CACNG6, AADACL2, NMRK2, GPR12, UGT2B11, CLDN19, MRAP, LGI1, MYL1, CA6, NPY5R, SCGN, PPDPFL, ASB11, CPA1, PMP2, NEUROG2, HEPACAM, ABCB11, PENK, SMPX, C4BPA, SMR3B, MYL7, MYOD1, NTS, DCX, DHRS7C, KCNC2, ANGPTL7, CYP1A1, MS4A6E, CSN1S1, SLC22A12, TAC1, KRT6A, EDN3, SMYD1, SERTM1, SCGB3A2, AMPD1, KLK3, LEP, BMP3, UGT2B7, RNASE7, SMCO1, ADIPOQ, FBXO40, CACNA1S, LMOD2, SLCO1A2, KRT4, CSF3, HSPB3, VGLL2, PLCZ1, KLK7, LACRT, CARTPT, URAD, KLK8, IDI2, LCN6, OPRPN, FGB, CIDEA, TRARG1, ATP1B4, MYOC, C10orf71, KLK6, AADAC, CHCT1, CXCL6, WIF1, ITLN1, CSRP3, LY6D, MYH2, DCD, LALBA, KLK5, KLHL40, PAK5, MYF6, ANTXRL, LRRC38, KCNJ16, TECRL, MRGPRX3, SAA4, VGLL1, ADH4, ABRA, PI3, NPY2R, FGFBP1, NRAP, ADH1A, OLFM4, XIRP2, MYL2, C1QL2, GLYAT, C14orf180

Column: media-2.xlsx-Table_S39-BL1
Caption: in each subtype. Complete lists of genes and their frequencies are provided in the **Supplementary Table S1**
Genes (1450): CREBBP, FGF2, CYP1A2, LHCGR, CXCR2, IL22, GCM1, S1PR1, COL4A2, TLE5, CD72, TBP, UGT1A6, RPL18A, TCF7L1, HBA1, H3C10, MYD88, KCNA10, PQBP1, EZR, INHA, RBPJ, OSTM1, RPS10, LAMC3, ITGA2, EPHA2, HAL, BCL2A1, SOCS1, PTGFR, ADCY2, CSF2RB, TGFBI, CDC14A, MAP3K14, PDE8B, CACNA1A, GADD45A, CD55, HSPA4, ADORA1, MRPL44, TMEM123, CYP2C18, DLG4, CTNNA1, PPP4R3B, GLP1R, CCL20, OTUB1, ALDH3B2, KRT6A, RPS6, SERPINA3, DNMBP, ESS2, YWHAH, MAPK1, ZYX, CCR6, FKBP3, ETV5, ESRRG, SHC1, GRB14, BGN, EED, SFTPD, KNG1, IL12B, CIITA, PRKCI, LUM, LPXN, TMOD1, OXTR, FADS1, EIF4H, IRAK4, MYLK, SCYL3, PLD2, CA9, CDK11B, CSF3R, IGF2, AOC3, PSMC5, MSX2, TLR1, DDR1, F3, IL18, BAG4, TGFBRAP1, TMSB4X, NFASC, SAT1, TEX15, DKK1, CDK4, TLE2, IGFBP5, SSTR2, JUP, RORA, MAOB, PLCB1, GABRB1, BTK, UBE3A, IRF4, LILRB1, STAM2, MAGEA9, GRIA2, GPX1, CEL, KCNK3, ETFB, FHL1, CXXC1, YIPF4, PLCB4, GNB5, PNOC, BDNF, RIPK1, MMRN1, HNF4A, GZMB, COL11A1, NUAK2, INSR, PKN1, GNAI1, YES1, ALDH1B1, KCNJ6, SMAD7, GNAO1, DYNC1I1, GAS2, KRT2, SRGN, PDE9A, CD69, ITCH, TAF6, NKX2-2, PLCD1, FGF7, ETFDH, MTNR1B, COL16A1, TCF7, S100A8, HNF1A, NECTIN2, GLUL, AMD1, HSPD1, LAMC2, RBPMS, RASSF1, MCM10, NOS3, CORO7, TMPRSS2, HSP90AA1, LALBA, CXCL2, CD8B, NEFH, SPIB, GABRA5, EDN3, SGCB, NPR1, VIM, EDN1, IKBKG, MYL1, ITGAV, ID1, WIF1, CDK5R1, PTPRZ1, NF2, YWHAQ, CHMP3, RMI1, CXCL14, IGFBP6, ITGB2, MAP3K7, ARSJ, NOTCH3, FBN2, PTPN4, KRT17, PTGES, PIK3CA, EXT1, CARM1, UBE2C, CTNND2, CASP10, SUV39H1, TSC2, PSEN2, TXNRD1, NPY1R, JMJD7-PLA2G4B, GNA12, GABBR1, ID3, LTF, GLS2, PIK3R3, TRMT2A, NR1H2, EFCAB6, RPS6KA2, ANXA5, LDOC1, PRMT1, TRAF3, PLCB2, NCAM1, NFAT5, DYNLT1, TAC1, PRKAA2, SIRPA, VDR, BCL2L1, SERPING1, MTMR4, GDF9, CITED2, CSNK2B, SNCA, PIK3CD, CSNK2A1, PTGES3, F2, NRAS, FGFR1, AKAP1, HIPK1, THTPA, MAFB, NOTCH1, CTCF, H2AX, STAR, MYL2, NBPF1, AGPAT4, YY1, ATF6, CHUK, SYK, CUL1, CADPS2, EPHA4, GRN, CCL5, MME, EGR1, MAP3K5, CALCA, RNF187, FGFR4, CEP70, CSNK1E, CEBPE, AGR2, TP53BP2, LTB4R2, KDM4B, MMP7, PAK4, WNT5A, ANG, INS-IGF2, DDR2, MBOAT2, DRD4, HSPA2, GLA, PRKAR2B, F10, ISL1, PRR4, FZD10, EP300, CPS1, NCF1, HBP1, ITGA6, FAM107A, TRAF1, KPTN, CTSB, SPARC, CXCL12, VAV1, PTGDS, IGF1, CCL15, APOBEC3G, DOK4, TESK2, PAPPA2, KDM1A, ERG, NME3, BMX, GLB1, TTR, ITGA1, SH3GLB2, PLA2G4A, PAIP2B, PLA2G2A, CXCL3, ACVR1B, PLA2G1B, CUBN, NTRK3, SHANK2, ANKRD1, CACYBP, IKBKB, GADD45G, AMPD2, LCT, SERPINB3, CAPN1, BCL2, EIF4E2, RET, FYN, BID, CXCL1, MDC1, FSHR, AK2, RGS7, DUSP10, MC2R, THBS2, CCR2, IDH2, H3-3A, NRIP1, LTBP1, BAG1, GOT2, PLCG1, LTBR, SMARCA4, SRD5A1, DGKI, EGF, CCR7, HCK, GFI1B, COPS4, SOSTDC1, NRP2, SIRT6, MRPS15, PIN1, CPAP, KIT, SPEG, USF2, CASP2, CCL18, RPS6KA5, LAMA4, MDM2, LRP2, ITGAM, GAD2, PMAIP1, NPY, PIK3R2, CD14, COQ10B, SPI1, TNFRSF14, NR0B1, CHST3, AKT3, JUN, SREBF1, SOX9, CGA, BATF, FGA, GALT, CCR5, NCOA1, TUBGCP4, TFAP2A, PPP1R12A, VIL1, CHEK2, SMAD5, BDH1, LRP5, MDM4, LAMP1, ALOX5, RB1, NGFR, CTSS, MACF1, PLA2G6, BRD1, HSPB1, GNAI2, RAB5A, CDX2, KIAA0408, KRT5, EPHA3, CHD3, GATA4, PRELP, ZNF263, PER1, EIF4EBP1, NKX2-5, DYRK4, ZFPM2, GNRH1, VEGFD, FZD5, HAX1, CXCL6, ALDH1A3, ADAR, CSN3, CSNK1A1, NEUROD1, BHLHE40, PLA2G3, MMP13, COL6A1, ACAA1, CALCB, MDH2, TAOK1, XBP1, ZBTB17, GNAS, CDKN1A, NR3C1, VCL, CYP2C19, PPARGC1A, COL9A3, FOXP3, LATS1, SHC3, ANK3, BTG1, UBE2K, RPS6KA3, ITGB5, SHH, AK1, HAP1, PIAS1, ITGA4, GABPA, CTTN, ATP6V0A4, PAX6, COMMD3, NFKB1, CALM1, WNT7B, RPS27, MAP4K5, KLK3, SIAH2, PIK3CB, NPDC1, SEMG1, CDK5, GNMT, ARRB2, PCOLCE, IPCEF1, PRLR, SREBF2, USP25, MAPK10, RSAD2, BMP7, TNFSF8, PROC, DHX8, PDGFRB, IDH3B, UGT1A8, DRD3, CALB2, RGCC, DPAGT1, DVL2, PLSCR1, ARAF, CRMP1, NFATC4, CDK3, HLA-DRB3, NPPA, HABP4, ADCY8, TGFA, CHST15, IL1RAP, MKRN1, COPS7A, CBFA2T2, RBX1, NEDD4, JAK2, PGD, SLC18A2, F13A1, KAT2A, SERPINF2, SIX1, MLN, SMPX, MYF6, FABP1, IL2RG, EVPL, BTRC, FGFBP1, NMU, ELAVL1, NINL, BEGAIN, CTNNB1, TGFBR2, S100A1, SERPINC1, XIAP, SP1, CAMP, GNAZ, PPBP, PRSS2, PIM2, RNF10, ALB, SMARCA2, FBXL18, ADORA2A, AGRN, SNW1, SHMT2, SSH1, PTH2R, HMGA1, AURKC, VAV3, CYP3A5, ERBB4, CCL1, ACVR1, TRIM28, PIAS2, TLE1, AHSG, ROCK2, PNRC1, PLAU, CDK2, DHRS2, KHDRBS1, OAS2, CAD, SCGB1A1, FST, GTF2B, HSD17B2, AURKB, BMP4, PIK3R1, DMD, PRKCE, BIK, ME1, A2M, DEAF1, ACTB, CCL3, FLG, IL12RB1, ACAD8, PML, COL1A1, CORT, DGCR6L, PLEKHB1, UGT2B17, HDAC1, NOL11, HGS, PYGL, RPL4, IL10, MAGEA6, TFF1, TNFRSF8, IL15, PTK2B, BST1, COL4A4, SST, PRAME, CEP57, FRZB, PDE6D, INHBA, PKP1, CCND3, STAT3, NFS1, GTF2H1, CXCL11, APP, RIMS1, COL17A1, EGFR, MYH6, PAK6, BAX, MYLK3, ACTG1, PTPRC, NR3C2, MYBPC1, MAPK12, TENT5C, PTEN, CCR1, AFP, F5, GRK2, CST3, LIPG, EXOSC2, MAPK6, TUBG1, CUEDC1, VTN, SMAD1, MATN1, WNT2B, IARS1, ZNF8, TYK2, REST, POLR3E, CXCL8, ANGPT1, BABAM2, CXCL9, NPR2, IFI16, MX1, SLAMF1, CDYL, PATJ, P4HB, BAMBI, GSTM2, PIGR, CREB1, AR, KAT6A, PPP1R15A, OAS1, POT1, COX17, LMNA, PAFAH1B1, STXBP1, RAD21, PLA2G2D, WNT11, FAS, MAGEA3, CCR4, XRCC6, IFIT1, GLP2R, FAM50B, TRADD, SET, MBL2, TAF1, EIF4B, VHL, ERC1, ETS1, MLPH, COL18A1, PTGDR2, UBC, NFATC3, FASLG, CISD1, ADRB2, TF, DNLZ, KLC2, MAPK14, TNNI3, NCK2, INPP5D, GALK2, MET, PSMB4, CCL2, HAPLN1, THRB, TGFB1, AKT2, ABCC2, CUL7, FSHB, DDIT4, PF4, DLK1, DUSP1, POMC, PRKCB, FBP1, BLNK, CTNND1, SULT2B1, E2F1, MAP4K2, ADH1B, RPS19, TM4SF1, PPP1CA, MMP10, MAP3K11, XRCC4, DLX5, LYPLA1, ROR2, IRF6, GRK5, AKR1C3, CR1, IL1A, CSPG4, CD2AP, RXRA, PSMC3, CASP4, DUSP22, CXCR6, KRT1, LAX1, RPS3, RAD51, DHFR, TNFRSF17, CD44, LZTS1, B4GALT1, LBP, AQP4, DVL3, PPP1CC, PPP2CA, HK2, UBQLN4, GTF2F1, DHCR24, TRAF2, PTGS1, TNFAIP3, NUCLEOLIN, MAPK13, PRSS1, PSMA1, NPR3, SH2D1A, ACVR2B, CD19, NCOA6, CCL4, CX3CR1, POU4F1, FOSB, SUMO2, ADORA3, HLA-B, IRAK3, CFD, REPS1, CLK4, PLG, BCAN, GATA1, NFATC1, KDR, ABCC5, CYP2C9, FUBP1, MYB, RGS20, PTPN6, TIMP1, ANKZF1, EIF2B5, SUZ12, XPO1, ORMDL2, FHL3, SPP1, TP53, CSAG2, PRKG1, ANP32A, CD36, IL2RB, FKBP5, BMPR2, DRD2, IL1RN, ZNF274, PLTP, ZDHHC11, MTA1, MAGED1, TRIM46, GAL, FPR1, KCNQ2, PSMD2, FGF20, CLK1, PLA2G4B, CYP27B1, CD38, COPS7B, MTOR, IL2, RACK1, PLA2G5, EIF4A3, MCM2, DCN, BMPR1A, CXCR1, PPARD, TNC, CASP3, TNFSF10, ZAP70, HTT, PI3, MRPL18, VLDLR, RIGI, CCN2, AKR1B10, CD59, DSP, TLR3, ATXN7, CYP2C8, RAB11B, FGF8, TLR4, CCL21, CLU, VAMP2, ALOX15, GCG, CAV1, HK3, KCNA2, MMP2, HSD3B2, PTHLH, GALR3, PMF1, HSPA8, DYRK2, LEP, CDK10, CRIP2, CCNA1, IL18R1, ALOX12B, TSPAN4, PPP1CB, TNFSF13, IDH3G, TOLLIP, AGT, RIPK2, ITGA2B, BCL6, RAC3, CTSG, PLAUR, IFNG, TRAT1, LDLR, TNFSF12-TNFSF13, AZI2, IGFBP3, NCAN, TJP1, SMAD4, TLR8, PFKM, CCND1, AKAP8, SERPINB8, COL3A1, RAC1, AGPS, NOL4, NR5A1, CDK12, TAF1B, PAFAH1B3, GDNF, PCSK6, ZBTB7A, SVIL, GAS1, L1CAM, PCDH8, FBXO31, IL1B, GPC4, CRYAB, TBX21, IGFBP2, TNIK, TFPI, TTC3, FDXR, CNN1, EXPH5, CP, CDK6, PIAS3, KRT18, UBE2I, CSNK1G1, H2BC15, AGPAT2, SDC1, DDIT3, DCUN1D1, DVL1, COPS5, DAXX, MAG, PSMD9, ATF2, AMPD1, DCX, GAST, GATA2, S100A10, COL14A1, HOMER1, E2F3, ERH, BIRC5, KRT15, BMP2, IGFBP1, MAX, ITGA3, ERBB2, KMT5A, NFE2L2, GABRG3, TNNT2, PPARG, TCF12, OSM, CPOX, GHR, GLS, EYA1, GAS6, OCLN, SGK1, MAPK8, MNAT1, DTX2, SFTPC, TTK, ZBTB33, RAI2, PXN, ATF5, SERPINE1, CYP2B6, PIK3C2A, IRS1, CDK7, LRP1, MAPK3, DNM2, ODC1, OGDH, TRIM31, FASTK, PLCE1, PPARA, GPR18, NOS1, CXCL5, CDKN2C, CANX, GOLGA5, ARSL, BDKRB1, NR1H4, USP9X, RYR2, ATN1, HSPG2, CYP2J2, SLC27A5, XAB2, SNX6, FGB, APOA1, DCAF11, SLPI, PPP1R3A, PAK1, TGFB2, GPER1, PLD1, IRF1, POU5F1, ASCL1, UNC119, WASHC3, RRAD, SOCS3, CCR3, SMURF1, CDH18, GRIK2, CCL19, KIF5B, HDAC9, H3-4, TRIM26, PNPLA3, IL1R2, UGT1A7, PIK3CG, WHR1, HPGDS, EFNB2, TGFB3, PLEKHH3, FANCA, MATN2, HEY2, UCHL5, RABAC1, PELP1, MAFG, YWHAZ, AMHR2, EEF1A1, KRT14, FCGR3A, LCK, ALK, MEF2C, UGP2, POU3F2, AP1M2, FPR2, COL4A1, TNFSF11, IL18RAP, CALM3, TRIP6, PKD1, RAPGEF1, CCNE1, EYA2, GNA15, IRF5, HBEGF, ITPR2, BCKDK, F12, CTBP1, DES, NCF4, IRF7, HSPB2, CAPZA1, AZIN1, GPC3, TPM1, COL4A5, THRA, WNT10B, MAPK9, MYC, RBP4, CPSF1, LEPR, MYL9, GATA6, MMP1, RIBC2, SOX10, ALX4, NPY5R, MAPK11, NEK3, STK4, HAND2, TOPBP1, EPHB1, CSNK1D, ZFHX3, AGER, MAGEA1, HBB, MVD, ASS1, CD40, SERPINB13, GNAI3, ANXA1, SRC, TAB1, GLUD1, H3C6, CAPN2, CASP9, KHDRBS2, INPP4B, PRKN, GATM, MAP2K1, TNFRSF11A, EN1, GRK4, HSF1, RAD23A, FOS, RPS13, THOC1, PYCARD, GFAP, IGF1R, PLN, AVPR2, CAMKK2, CALD1, PDZK1, IRAK1, ABI2, ESR1, FADD, MED14, PRKX, ALOX15B, UBE2L6, PSMD1, TDRD7, GPC1, FOXA1, ADH7, S100B, ATR, NDST1, HIP1R, CR2, DEFB1, PRKCA, PRKCZ, NTRK2, FANCC, PRKCD, MEF2A, NEK2, HLA-A, OSGIN1, FLT3, IFITM1, HEY1, HERPUD1, MMP9, SART3, MACO1, AP2M1, P2RY2, EIF3F, SOD2, ITGB4, C3, BCO1, LPL, MAP3K8, FOXA2, CXCL13, CTBP2, TTN, SMAD3, RBBP5, FGR, LPCAT1, MS4A1, F8, CCR10, AKT1, CASP6, INHBB, INS, CDC42, FXYD6, GRB7, EFNA1, CPN1, PERP, EAPP, IVL, EFEMP2, FEM1B, SMAD2, TCP11, CYP4A22, SOS1, HSPA5, MAGEA12, SRF, ALOX12, TNF, SIX3, FTH1, SDC2, PRL, FOXO4, OGDHL, PTPRM, SMAD6, RGS4, HMOX1, NR4A1, CCL7, CER1, ATM, PENK, MDFI, FSCN1, PTN, E2F6, FEZ1, PTMA, STAU1, WNT5B, P2RY13, UCHL1, FOXG1, KHSRP, SMN1, NR2F1, ELF3, COL9A2, UGT1A10, MAVS, TNNI3K, LGALS3BP, JUNB, EHF, HSP90AB1, GDF5, TOP2B, TCF7L2, HSD11B1, SAP130, POM121, REN, CSN1S1, ATP7A, TBXAS1, IDH3A, COL1A2, GREM1, SSTR4, CTDSP1, TCEAL1, CDH1, IL20RA, HOXA1, B2M, PTGS2, PIWIL1, GRP, CXCR4, VEGFA, HRAS, S100A2, LSR, HTR2A, GLUD2, PLCG2, TDG, ODAM, TPM2, PLCB3, TRIB3, STAT1, IL2RA, GJA1, PDGFRA, STAT5A, PTX3, IL6, COL4A3, GLDC, CEBPB, MB, ZC3H3, JAK3, INHBE, THBS1, ROCK1, RELA, TSG101, COL5A1, WWP2, PRKAB1, DAPK1, MMP3, IHH, RASA2, MYOC, ADIPOQ, GRB2, FZD8, CDC37, TSHR, COL2A1, OTC, CD247, IL4, HIF1A, CLDN1, HSP90B1, NELL1, NOS2, PRKACA, DHRS3, CSNK2A2, ACTA1, SELE, RUNX2, YBX1, CYP3A4, SIRT1, RNF128, NOL3, GSTM4, ISG20, SSTR5, FGFR2, RAI14, CYP2E1, EPHA5, CX3CL1, FZD1, STRN4, CYP3A43, HOXD13, CD79A, SHMT1, ORM1, BMPR1B, MAP3K1, MGP, CSN2, BRCA1, RGS2, GATA3, GLG1, ASRGL1, FN1, LRP6, PDPK1, SPTAN1, MAPRE1, WIPI1, TFPI2, NR4A2, GSK3B, HGF, COL9A1, CD151, UPK3A, TNFRSF11B, COMP, FABP4, ICAM1, FTL, LYN, SPINK1, C1QA, WNT4, TPK1, CEBPD, CDK9, CRKL, CTH, VCAM1, TM4SF20, DGKZ, ITK
